Paper: PMC7163100
Gene lists read by software from the paper's tables and supplementary files (Rummagene). Names were converted to human gene symbols, whatever the organism studied; row order is not kept.

Column: CAM4-9-2904-s002.xlsx-Supplementary_Table_S3-Unnamed_2
Caption: I, as previously described.26 The primers used in this study are described in Table **S1**  Click here for additional data file
Genes (160): NCAM1, TNFSF11, NELL2, GRP, OGDHL, DYNC1I1, DLX6, COL6A3, PNOC, NOX4, MUC19, MMP12, JPH3, COL12A1, FAP, DLX2, SPON1, IBSP, MMP1, ZNF469, TMEM108, SPOCD1, LAMA1, CXCL8, PDE7B, WNT2, KCNK2, CXCL1, COL8A1, PLAT, NLGN4X, MKX, TAFA5, SOX11, CYP26A1, COL5A1, CDH11, KIF5C, RSPO3, FN1, GPC6, INHBA, CD200, COL10A1, SOST, TMEM119, AZIN2, PPP6R1, PNMA8A, SATB2, NKX3-2, ADAMTS18, LRRTM2, MMP2, FNDC11, FBN2, MMP7, BMP5, CST1, PTPRD, THBS2, OMD, RGS4, CILP2, CLMP, CHST11, SULF1, CXCL13, MMP9, ASPN, RARB, APBA2, SEMA3C, MSX2, MPPED2, COL3A1, STRA6, ADAMTS5, MANSC4, FLRT2, TNFRSF11B, MMP11, IL11, TMTC1, MERTK, FBN1, PNMA2, PIANP, ODAM, GXYLT2, RARRES1, HMBOX1, FDCSP, SLC39A14, RBFOX3, PDGFRL, IL7R, CRISPLD1, GLT8D2, ADAM12, SAA2, ITGA1, WDR86, CXCL3, NPTX2, CPXM1, MFAP2, HAPLN1, GPR179, MAGEL2, PTHLH, RUNX1, EPHA7, EVA1A, PLPP4, PDZRN4, C1QTNF6, VCAN, PCOLCE, PRSS35, DIRAS3, GLIS2, CD86, ADAMTS3, NTNG2, PTH1R, ITGBL1, CBLN4, CXCL6, DLX1, SFRP4, MMP13, THY1, NRP2, SULT4A1, RUNX2, FGFR1, LOXL4, SPOCK1, FNDC1, LYPD1, SHISAL1, CTHRC1, COL5A2, AEBP1, GABRB2, GFPT2, MME, GALNT15, EDIL3, FKBP10, AMTN, MATN3, GLI1, MLC1, SCG5, APCDD1L, ODAPH, LRRC15, LRRN1

Column: CAM4-9-2904-s002.xlsx-Supplementary_Table_S4-Unnamed_2
Caption: I, as previously described.26 The primers used in this study are described in Table **S1**  Click here for additional data file
Genes (295): APOBEC3B, FAM25A, FOXE1, THEM5, ASB5, CBLC, HSPB8, KRT3, SERPINB2, PADI1, AMPD1, CKMT2, RAB25, KRTDAP, SPRR3, SLURP1, KRT6C, CWH43, ELF5, GRHL3, TGM5, SMIM5, SMYD1, SLC47A2, CDSN, GPR15LG, SERPINB4, SCNN1B, SPRR2F, ADIPOQ, PRSS27, GYS2, MYH8, TMPRSS11E, PLA2G3, PXMP2, KRT31, CEACAM5, ANXA9, KRT24, MYBPC2, C6orf132, CSRP3, EVPLL, TPPP3, MYH7, FUT3, EHF, KRT4, PPDPFL, ATP13A4, GPX2, APOBEC2, EPPK1, ACP3, PI16, HSPB7, KLHL40, BPIFC, TRIM63, NUAK2, SPRR2B, CDHR1, S100A7, TMPRSS11B, MYH2, KCNK7, HOPX, OVOL1, VSIG8, MSMB, LY6D, IL36A, NIPAL4, DSG1, KRT16, HIPK2, FAM3B, MLIP, KRT80, SMTNL1, ADGRF1, FUT6, FBP2, MYL2, TTN, AADACL2, ALDH3A1, PTK6, APOBEC3A, TNNI2, SLC5A10, KRT1, A2ML1, GRHL1, ATP2A1, SPRR2D, LAMB4, SLC39A2, LGALS7, MYL11, SULT2B1, SDCBP2, XIRP2, CKM, KRT2, LYPD3, TNNC2, CRNN, SPRR1A, SLN, VSIG10L, KLK10, RNF223, BICDL2, HS3ST6, CYP2C9, ADRB2, IGFL1, HCAR3, LYPD2, SOX21, FAM3D, CALML5, LCE2C, CLDN20, CLDN17, IL18, ACTA1, SACK1C, AKR1C1, CDH16, SACK1F, KPRP, PPL, TGM3, S100A12, GPRC5D, CEACAM7, ALOX12, LY6G6C, CLDN4, BLCAP, RPTN, TNNT1, ATG9B, PMEL, KLK13, FUT2, RPRML, GJB6, CKMT1A, KLK11, HPSE, PAX9, LYNX1, CASQ1, NCCRP1, KLHL41, LCE3E, TMEM125, TTC39A, MAL, ATP10B, SPRR2E, AKR1B10, IYD, CYSRT1, MUC15, BNIPL, COX6A2, GDPD2, LMOD2, CHP2, CYP4F22, KRT13, TNNC1, COBL, TENT5B, ARG1, SYNPO2L, CYP2C18, UGT1A6, WFDC5, TM7SF2, KRT76, SPRR2G, KRT83, SBSN, TNNT3, TCAP, TYR, MYF6, MLANA, ANKRD22, CRISP2, NUTM2B, RRAD, ADH7, TGM1, KLK5, ART4, AKR1B15, EREG, SCEL, SNX31, ZNF750, MRLN, CEACAM6, SPINK5, CXCL17, MUC21, NEB, TMEM40, SMPX, CYP2F1, FGFBP1, PLA2G4D, EDN2, LCE3D, AQP3, CNKSR1, MYBPC1, ASPG, NRAP, AADAC, MYL1, MAL2, TMPRSS11A, CACNG6, PPP2R2C, BCAS1, SPRR2A, DEFB103B, RNF222, USP2, GBP6, IVL, RDH12, KLK12, IMPA2, DAPL1, CRCT1, TMEM79, IL22RA1, TRIM7, BSPRY, CAPNS2, SDR9C7, TMEM45B, IL36RN, PSORS1C2, TPPP, TYRP1, ENDOU, C19orf33, IRX4, PRR4, RAET1E, SPRR1B, FETUB, CD1A, SYT8, SERPINB3, SERPINB11, MAB21L4, UGT1A8, RHCG, P2RY2, POF1B, KLK8, TPRG1, KRT78, SOX2, NPR3, CNFN, MB, TRDN, KLK7, PRSS3, CYP3A5, TMEM238L, MAPT, RASSF3, EEF1A2, ATP6V0A4, GSTA5, KRT6B, KRT26, MYOT, SDR16C5, SCIN, SGPP2, S100A14, SERPINB13

Column: CAM4-9-2904-s002.xlsx-Supplementary_Table_S7-Unnamed_1
Caption: I, as previously described.26 The primers used in this study are described in Table **S1**  Click here for additional data file
Genes (12): CXCL12, IL6, IGF1, CCN2, IGF2, FGF2, CXCL13, FGF7, GDF15, CCL2, HGF, CXCL1

Column: CAM4-9-2904-s002.xlsx-Supplementary_Table_S8-Unnamed_2
Caption: I, as previously described.26 The primers used in this study are described in Table **S1**  Click here for additional data file
Genes (59): MMP1, MMP9, PLAT, MMP3, EBI3, ODAPH, FHOD3, ZFPM2, PCDHA11, TLR2, POSTN, CHRNA9, RGMA, CNIH3, GPR158, SAA2, GRAMD1B, IRX1, NOX4, ADD2, GPR68, TGM1, PLPP4, APELA, VNN1, ANKRD1, STRA6, CD200, HOXC4, TLL1, ADAM19, CXCL6, ACSM6, CXCL8, NOX5, ADAMTS14, PITX2, RFLNA, LNX1, RTN4RL1, ADAMTS12, LTB, PCDHB9, PCDHB5, CRABP2, MGST2, NOG, SAA1, PLIN4, SELENBP1, CXCL1, HAPLN1, STEAP4, TMPRSS11A, SERPINA1, ESM1, RET, VSIG1, AMTN
